Paper: PMC7444264
Gene lists read by software from the paper's tables and supplementary files (Rummagene). Names were converted to human gene symbols, whatever the organism studied; row order is not kept.

Column: 12885_2020_7298_MOESM1_ESM.xlsx-Sheet1-Genes_down-regulated_expression_in_HPV_ve_HNSCCs
Caption: Additional file 1
Genes (6): AKR1B15 DMKN DSG1 FGFBP1 GJB2 KRT6B
